Gene lists read by software from the paper's tables and supplementary files (Rummagene). Names were converted to human gene symbols, whatever the organism studied; row order is not kept.

Genes (7): AATF ADPGK CPNE1 DPAGT1 IRGQ MED12 REPS1
Column: 41467_2019_Article_10594.nxml--Gene_symbol
Caption: mass spectrometry analysis and shown to be able to induce CD8+ T-cell responses (Table **2**)  MC38 neoantigens encoded by GAd-MC38-7 vaccineCPNE1IRGQAATFREPS1MED12DPAGT1ADPGK

Genes (1184): A4GALT ABCB9 ABCC3 ABCG1 ABCG2 ABI3 ABI3BP ABLIM1 ABRACL ABTB2 ACE ACOD1 ACOT11 ACP3 ACP5 ACSS1 ACTA2 ADA ADAM19 ADAM23 ADAMTS15 ADAMTS2 ADAP1 ADAP2 ADCY3 ADCY4 ADD2 ADGRE1 ADGRE5 ADGRG5 ADGRG6 ADH1A ADORA2A ADORA3 ADRB2 AGAP2 AGO4 AIF1 AIF1L AK3 AK5 AKIP1 AKNA ALDH1A2 ALDH1B1 ALDH1L1 ALS2CL ANGPTL7 ANK2 ANKRD13D ANKRD33B ANPEP ANXA6 AOAH AOC3 AP3B2 APBA1 APLNR APLP1 APOBEC1 APOC1 APOC2 APOE APOL6 AQP3 ARHGAP15 ARHGAP25 ARHGAP27 ARHGAP30 ARHGAP4 ARHGEF37 ARHGEF5 ARHGEF6 ARID3B ARL5C ARL6IP1 ARMCX2 ARMCX3 ARMCX4 ARMCX6 ARRDC4 ART3 ASB2 ASPRV1 ASRGL1 ASS1 ATP10D ATP1A3 ATP1B1 ATP1B2 ATP2A1 ATP2B4 ATP8A1 ATP8B1 ATP9A AZIN2 B3GNT5 B3GNT7 B3GNT8 B4GALT4 BAALC BACE2 BAMBI BASP1 BATF BATF2 BATF3 BCAM BCL11B BCL2L14 BEND4 BGN BIRC3 BMP7 BNC2 BRINP3 BST1 BTG2 BTG3 BTK BTLA C1QA C1QB C1QC C1QTNF2 C1QTNF3 C1QTNF6 C2 C3AR1 C4B CACNA1D CADM3 CALHM2 CALHM6 CAMK1D CAMK4 CAPNS2 CARD11 CARMIL2 CBFA2T3 CBLB CBR1 CBR3 CCDC125 CCDC3 CCDC69 CCDC8 CCDC88B CCDC88C CCL11 CCL22 CCL3 CCL4 CCL5 CCL8 CCM2L CCN4 CCR2 CCR5 CCR7 CCR8 CCR9 CCRL2 CD160 CD180 CD2 CD200 CD200R1 CD22 CD226 CD24 CD244 CD247 CD248 CD27 CD274 CD28 CD300A CD300E CD300LF CD300LG CD302 CD36 CD37 CD38 CD3D CD3E CD3G CD4 CD40 CD48 CD5 CD52 CD53 CD5L CD6 CD68 CD69 CD7 CD72 CD74 CD79B CD83 CD84 CD86 CD8A CD8B CD96 CDH1 CDH11 CDKN1C CDS1 CDYL CEBPA CEMIP CERCAM CERS4 CFAP126 CFB CFP CGREF1 CHCHD10 CHGA CHL1 CHN2 CHP2 CHRNB1 CHST2 CIB2 CIITA CISH CKB CLDN6 CLEC10A CLEC12A CLEC14A CLEC1A CLEC2D CLEC4D CLEC7A CLEC9A CLIP3 CLN8 CMA1 CMKLR1 CNDP2 CNRIP1 COL10A1 COL12A1 COL13A1 COL17A1 COL1A1 COL27A1 COL28A1 COL5A2 COL5A3 COL6A2 COL6A3 COL7A1 COLEC12 COTL1 COX4I2 CPA3 CPEB1 CPT1C CPXM1 CREB3L1 CREB3L3 CRELD1 CREM CRIP1 CRTAM CSF2RA CSF2RB CSF3R CSN3 CST7 CTHRC1 CTLA4 CTSC CTSE CTSH CTSS CUL9 CUX2 CX3CL1 CXCL10 CXCL11 CXCL12 CXCL13 CXCL16 CXCL5 CXCL9 CXCR3 CXCR6 CYBB CYFIP2 CYGB CYP11A1 CYP1B1 CYP27A1 CYP4B1 CYP7B1 CYRIA CYSLTR2 CYTH4 DCLK1 DCLK2 DENND1C DENND2A DGKA DHDH DHX58 DIO2 DKK2 DKK3 DLC1 DLL1 DNAAF3 DNAJA4 DNASE1L3 DNTT DOCK10 DOCK2 DPP4 DPY19L3 DRAM1 DRAXIN DTX4 DUSP2 DUSP23 DYRK1B DYSF EBI3 EFHD2 EFNB1 EGFL7 EGFR EHD3 EID2 EIF4E3 EIF5A2 ELMO1 EMB EMC9 EMCN ENG ENGASE ENPP2 ENPP5 ENTHD1 ENTPD1 ENTPD2 EPAS1 EPB41L3 EPCAM EPDR1 EPHB6 EPSTI1 EVI2A EVI2B EXOC3L2 EYA1 F11R FAAH FABP4 FABP5 FAHD2A FAM110B FAM110D FAM117A FAM131A FAM13C FAM151B FAM167B FAM20A FAM78A FAM89A FAP FASLG FBN1 FBXO32 FCER1G FCGR1A FCRLA FER1L6 FGD2 FGD3 FGD4 FGL2 FGR FILIP1 FKBP1B FLACC1 FLI1 FLT3 FMOD FNBP1L FNDC10 FOS FOXP3 FOXS1 FPR1 FPR2 FRMD4B FSTL1 FUOM FUT4 FUT7 FXYD6 FYB1 FYN FZD1 GAB1 GALM GALNT18 GALNT3 GALNT6 GAS1 GATA3 GBGT1 GBP2 GBP3 GBP4 GBP5 GBP6 GBP7 GCA GCSAM GDA GDPD1 GEM GGCT GGH GGT5 GIMAP1 GIMAP4 GIMAP5 GIMAP6 GIMAP7 GIMAP8 GJA4 GJA5 GLIPR2 GLIS3 GM2A GMFG GNA15 GNAI1 GNB4 GNG11 GNG2 GNGT2 GNPDA2 GPC4 GPM6B GPR132 GPR153 GPR157 GPR160 GPR162 GPR171 GPR174 GPR176 GPR18 GPR33 GPR35 GPR55 GPR65 GPR68 GPRASP3 GPSM3 GPX3 GPX7 GRAMD2B GRAP2 GRB10 GRHL1 GRK3 GSTK1 GSTM4 GSTT1 GSTT2 GTPBP10 GUCA1A GZMK HAL HAS2 HAVCR1 HAVCR2 HCAR2 HCK HCLS1 HCST HEBP2 HERC3 HERC6 HEY1 HGF HHEX HK3 HMOX1 HOPX HORMAD1 HOXA6 HOXB2 HOXC8 HOXD9 HP HPGD HPGDS HPN HS3ST1 HS6ST2 HSD11B1 HSPB1 HTR7 HTRA1 HTRA4 HVCN1 ICAM1 ICOS ID2 IDO1 IDO2 IFI30 IFI44 IFI44L IFIT3 IFNG IGF1 IGF2BP3 IGFBP7 IGSF10 IGSF6 IKBKE IKZF1 IKZF2 IKZF3 IKZF4 IL10 IL10RA IL12B IL12RB1 IL12RB2 IL15RA IL16 IL18 IL18BP IL18R1 IL1R2 IL20RB IL21R IL27 IL27RA IL2RG IL3RA IL7R INPP5D INPP5J IPCEF1 IQGAP2 IRAG2 IRAK3 IRF1 IRF4 IRF5 IRF7 IRF8 IRGM ISG15 ITGA4 ITGA9 ITGAE ITGAL ITGB2 ITK ITM2A IZUMO1R JAG1 JAKMIP1 JAM3 JAML JCHAIN KBTBD11 KCNH1 KCNJ10 KCNK13 KCNK6 KCTD12 KDR KIF21B KIF26B KIF5C KLHL6 KLK1 KLK4 KLK8 KLRC1 KLRC3 KLRD1 KLRK1 KMO KRT10 KYNU L1CAM L3HYPDH LACTB LAD1 LAG3 LAIR1 LAMA4 LAPTM5 LAT LAT2 LAX1 LBH LCK LCP2 LDAF1 LDHB LFNG LGMN LGR6 LHPP LIFR LIMD2 LIPA LMO2 LOXL1 LOXL2 LPAR5 LPCAT2 LPL LPXN LRG1 LRRC15 LRRC17 LRRC25 LRRC3B LRRC4 LRRN3 LSR LST1 LTB LTBP3 LTBP4 LTC4S LTF LY6S LY86 LYN LYPD1 LYSMD2 MAB21L3 MACROH2A2 MAF MAFB MAG MAGED2 MAGEE1 MAGEH1 MAN1C1 MANSC1 MAP3K15 MAP4K1 MAPK13 MAPKAPK3 MARCHF1 MARCKS MARCO MARK1 MASP1 MB MBOAT2 MBP MCEMP1 MCF2L MCOLN2 MCTP2 MDK MEFV MERTK METTL27 MFAP2 MFAP4 MGMT MGP MGST1 MICAL1 MMP2 MMP25 MMRN2 MORN4 MOXD1 MPEG1 MS4A1 MS4A14 MS4A2 MS4A7 MSN MT4 MTM1 MTUS1 MX1 MYB MYBPC2 MYCL MYCT1 MYH10 MYH11 MYL9 MYO1B MYO1F MYOM1 MYZAP MZB1 N4BP2L1 NAAA NABP1 NBL1 NCALD NCF1 NCF2 NCKAP1L NCOR2 NDN NDRG2 NDRG4 NECTIN3 NECTIN4 NEU1 NEURL3 NFAM1 NFATC2 NFATC4 NFKBID NIPAL3 NIPSNAP1 NKG7 NLRC4 NMB NMNAT3 NOD1 NOD2 NOTCH3 NPR1 NPR2 NR1H3 NR2F6 NR4A3 NREP NRN1 NSD1 NTNG2 NTS NUAK2 NUDT12 NUDT16 NUDT7 NYNRIN OLFML3 OPHN1 OPTN OSTM1 OTULINL P2RX1 P2RX4 P2RY10 P2RY13 P2RY14 P4HA3 PACSIN1 PALMD PANX1 PAOX PAPSS2 PARP14 PARVG PAX9 PBXIP1 PCBP3 PCDHGA3 PCTP PDCD1 PDCD1LG2 PDE1B PDE2A PDE4D PDE7B PDGFRL PDLIM4 PDZRN3 PENK PFKFB3 PGAP1 PGLYRP2 PHACTR2 PHETA2 PIANP PIGZ PIK3AP1 PIK3CD PIK3IP1 PIK3R3 PIK3R5 PIK3R6 PILRA PKDCC PKIB PLA1A PLA2G2D PLA2G4C PLAAT3 PLAC8 PLBD1 PLCB2 PLCG2 PLD4 PLEK PLLP PLPP3 PLTP PLVAP PLXNC1 PMAIP1 POSTN POU2F2 POU2F3 POU3F1 PPARG PPFIA4 PPFIBP2 PPM1H PPP1R16B PPP1R3D PPT2 PRELID3A PREX1 PRICKLE1 PRKCB PRKCH PRKCQ PRODH PROS1 PRR5 PRR5L PRSS23 PRXL2B PSAP PSMB8 PSMB9 PSTPIP1 PSTPIP2 PTAFR PTGER2 PTGER4 PTGIR PTK2B PTN PTPN18 PTPN6 PTPRC PTPRCAP PTPRJ PTPRK PTPRM PTPRO PTX3 PYCARD PYGL PYGM RAB19 RAB20 RAB27A RAB32 RAB37 RAB8B RAC2 RALGPS2 RAMP1 RAMP2 RAMP3 RAP1GAP2 RARRES2 RASA4 RASAL3 RASGEF1B RASGRP1 RASGRP2 RASL11B RASL12 RASSF2 RASSF4 RASSF5 RBM20 RBM47 RCN1 RCN3 RCSD1 RDH12 RERG RFTN1 RGCC RGMA RGS1 RGS18 RGS2 RHOH RILP RINL RIPOR2 RIPPLY3 RNASE6 RNF128 RNF130 RNF144A RNF144B RNF157 RNF19B ROR2 RRAD RTL5 RTL6 RTN4RL2 RTP4 RUBCNL S100A14 S1PR3 S1PR4 SAMHD1 SAMSN1 SASH1 SASH3 SAT1 SATB1 SBSN SCARF1 SCIMP SCN1B SDC3 SDR42E1 SELENOP SELPLG SEMA3G SEMA4A SEMA4D SEPTIN1 SEPTIN3 SEPTIN4 SERF1A SERPINB9 SERPINE2 SFMBT1 SFN SFRP1 SGCD SGK3 SH2D1A SH2D2A SHANK3 SHTN1 SIRPA SKAP1 SLA SLA2 SLAIN1 SLAMF1 SLAMF6 SLAMF7 SLAMF8 SLAMF9 SLC11A1 SLC14A1 SLC15A3 SLC16A10 SLC17A6 SLC1A3 SLC25A35 SLC28A2 SLC2A10 SLC30A1 SLC31A2 SLC37A1 SLC37A2 SLC39A4 SLC43A2 SLC43A3 SLC45A3 SLC4A11 SLC52A3 SLC7A7 SLC7A8 SLC8A1 SLC9A9 SLCO2A1 SLCO3A1 SLFN5 SLPI SMAGP SMIM24 SMIM5 SMPDL3A SMPDL3B SMPX SMYD1 SNX10 SNX20 SNX22 SNX32 SOCS1 SOD3 SORBS2 SORL1 SORT1 SPHK1 SPI1 SPIC SPINT1 SPINT2 SPON1 SPRY1 SRPX SRPX2 SSH3 STAT1 STAT4 STEAP3 STK26 STK32C STK39 STON1 STXBP2 SULT1A1 SUSD2 SVEP1 SYK SYN1 SYNGR1 SYT11 SYT15 SYTL1 SYTL2 TACR1 TACSTD2 TAF9B TAGLN TAL1 TARM1 TBC1D10C TBC1D8 TBC1D9 TBX18 TBX21 TBXA2R TBXAS1 TCF7 TEK TEKT4 TENM4 TENT5A TENT5C TESPA1 TFEC TFPI2 THBD THEMIS THEMIS2 THNSL2 THSD4 THY1 TIAM1 TICAM2 TIE1 TIFA TIFAB TIGD2 TIMD4 TIMP3 TIPE2 TJP3 TLR1 TLR2 TLR7 TLR8 TLR9 TM4SF19 TM6SF1 TMC8 TMEFF1 TMEM119 TMEM121 TMEM140 TMEM154 TMEM204 TMEM221 TMEM229B TMEM26 TMEM35B TMEM38B TMEM45A TMEM47 TMEM51 TMEM86A TMEM86B TMEM98 TMPRSS4 TMSB4X TNF TNFRSF11A TNFRSF11B TNFRSF18 TNFRSF21 TNFRSF4 TNFSF10 TNFSF11 TNFSF13B TNFSF18 TNIK TNIP3 TNN TNNI3 TNS4 TOX TPD52 TPPP3 TPSB2 TRAF3IP3 TREM2 TREML2 TREML4 TRIM62 TRPM2 TRPM6 TRPV2 TSHZ2 TSNAX TSPAN13 TSPAN15 TSPAN33 TSPAN6 TSPAN7 TSPYL4 TTC12 TTC38 TUBB2B TUFT1 TYROBP UBASH3A UBASH3B UBD UCP2 UNC13B UNC13D UNC93B1 UPB1 USHBP1 UST VAMP5 VAV1 VCAN VEGFC VGLL3 VOPP1 VSIR VSTM4 VWF WAS WDFY4 WDR86 WNT2B WNT5A WTIP XCR1 YPEL2 ZAP70 ZBP1 ZBTB42 ZC3H12D ZDHHC14 ZDHHC2 ZFP36 ZNF112 ZYX
Column: 41467_2019_10594_MOESM3_ESM.xls-Suppl_Data_1-Unnamed_2
Caption: Gene expression profiles were also evaluated. Transcriptional profiles of tumors from non-responders in the anti-PD**1**  Supplementary Dataset 1

Paper: PMC6584502
